Gene lists read by software from the paper's tables and supplementary files (Rummagene). Names were converted to human gene symbols, whatever the organism studied; row order is not kept.

Genes (8): CD1D, BTRC, BIRC5, SPOP, CD22, KIF14, SEM1, TNF
Column: DataSheet1.docx-4-Symbol

Genes (457): STYK1, SMAP1, THUMPD1, SUFU, RRAS, XIAP, EFCAB11, ZBTB21, LMLN, ZNF714, CISD3, ERAL1, SEMA7A, ATP2B4, ZKSCAN7, ASB13, MTX3, ZC3H12C, CRYZ, CFAP57, PEX7, UNC45A, GTF3C4, RHBDD2, UNC45B, PM20D2, COP1, PRDM10, PPCDC, TP53INP2, THAP1, LINS1, PPFIA4, TNF, ZNF717, HSPE1-MOB4, N4BP2L1, PGAM5, DDAH1, LAMC1, HUS1, TNFSF8, RIOK1, MGAT4C, LIAT1, CMTR1, PAIP2B, MTCH2, B4GALT2, MEA1, CXCL16, RNASEL, PABIR3, NOLC1, TSEN15, PLCH1, DAAM2, ING2, CCR1, TDRP, SIGLEC10, EGR3, EPM2AIP1, ARL5B, PDCD7, ACBD6, EIF3I, ATF7, P2RY13, WDR77, ARHGEF15, XPR1, ZNF561, APPL2, CYP1B1, SOX4, NRIP3, HMG20A, ZNF304, PRH1-TAS2R14, POLR2J2, ELMO2, ZNF16, TERF1, TTC39B, CPM, IL5RA, ADGRL2, PSMC3IP, DPY19L3, SIPA1L2, FMNL2, HMGXB4, CYB561, CMC2, NIT2, IDH1, EFNA4, LURAP1L, CNBD1, ZNF180, LAT, TARS2, LPAR4, CTNNBIP1, SLC25A28, MAPKAPK2, RWDD2B, TCF3, PUS10, EZH1, NCBP3, ZSCAN26, THAP9, DELE1, ZNG1E, CASTOR1, GTPBP8, PHAX, LCMT2, HHAT, GLE1, BTN2A2, DIXDC1, HFE, UCK1, NVL, RNF144A, CINP, CASP2, SUPT7L, FAHD2A, OMD, RIMS2, KAT6B, TMEM33, TTPAL, PHF20, DHX57, CMTM7, NF2, POLR3H, ADNP2, MICU2, OSTM1, REXO4, STX6, PPARD, CASK, MALSU1, ELMO1, CADM2, ZBTB43, HYAL1, DLST, PNKD, ALG2, ALDH3A2, BMAL2, MTMR9, LSS, CAMSAP1, MON2, ADH5, PHTF1, GALM, TMEM192, TRMT61B, DEDD, UTP15, SH2B3, MOV10, ZNF763, IKZF5, CASP6, NFATC2IP, PTGR2, ADAM17, FLACC1, ARMCX5-GPRASP2, CD200R1, UBXN2B, CCDC71L, TRMT5, CDR2, TFR2, BEX4, URM1, MMAA, ZNF142, TIMP3, ITGB1BP1, POLR3E, NFIC, LRRC8D, ADGRE2, KHNYN, CFAP251, ANKS1A, GFPT1, MTF1, MPLKIP, CNRIP1, CD1D, BTNL9, NGLY1, KBTBD8, RIMKLA, POLR3G, LIN7A, CNEP1R1, ZNHIT1, LYVE1, MRTFB, POLR2F, UBE4A, SEC13, UGDH, CARF, DUSP16, STK25, VASH1, GDE1, MED11, PRICKLE2, GK, MRPS17, LEF1, RNF44, LLGL2, DIPK2A, CIPC, MIEN1, GNPDA1, HDIP1, LYSET, ZNF66, CYBRD1, DSTYK, ZFHX2, ZFP30, CASP10, CRTC3, CD300A, JHY, PDE3A, PDIA3, PBX1, KIF14, LSAMP, ZBTB34, R3HCC1L, RAB3D, ZNF227, ZNF605, H2BC21, SHISA9, NABP2, NRF1, C2orf68, CERS6, AGO3, ASH2L, ADK, MAP1A, FOXK1, RNF7, FZD5, CRACDL, COX15, CRISP3, NUP210, TRIM13, PPARGC1A, ZBTB46, NTPCR, SIGLEC15, TUBGCP3, PRDM11, SDC1, PLA2G4C, FBH1, PLEKHM3, ZNF512, BAALC, PLEKHA2, LOXL3, HMOX2, SELPLG, CBLB, MESD, SPOP, SESTD1, DDIT4, USP49, BCL7B, TIGAR, ZNF610, ZNF76, CNIH4, INTS6, SH2D1A, XRCC4, OARD1, ZDHHC16, IL1RN, KLHL36, LRRIQ3, ADPRH, TRIB1, USP37, MYADM, BHLHE41, LY86, SMIM20, TRIM68, PDLIM4, ZFHX3, TREML1, MFF, PPP2R5D, CCDC127, DPYS, TMCO1, HEY1, HDAC8, PREPL, GCLC, NIP7, BCL7A, ACVR2A, PHAF1, FAM161B, GZF1, FHIP2A, ARHGAP39, ZNF260, TOR1A, KCNQ4, FAM114A1, ZNF483, GPATCH2L, MSR1, P2RX1, SH3GLB2, GADD45B, UMPS, SLC3A1, ATP6V1F, ZNF264, OCIAD2, SPDYE15, MIER3, IL17REL, DIDO1, TSPAN4, RSPO3, SLC5A3, OR14J1, PNMA2, ABCG1, ATP6V0E2, EEF2KMT, ZNF233, PAXBP1, POLD3, TBCK, KAT7, ZNF548, PTPRB, GLI3, ST7L, CPT2, AAR2, PKP2, MLX, SCFD2, SLC2A5, AFAP1L1, PURB, TFAM, SCIN, SMIM12, NMNAT1, DHRS4, LSM4, HMCN1, MRPL57, RTL5, POP5, RWDD3, ARFGAP1, HSBP1, CFAP418, HECTD2, ASB8, DSN1, LRP10, ZNF19, KNDC1, MCTS1, ST6GALNAC3, RUBCN, ZNF441, NKIRAS2, GPC6, AAGAB, ASCC1, BCLAF3, CDC6, CPED1, NCAPH, ADH6, SIRT2, IRAK4, PABIR1, RNF157, TRIM27, EXOC8, DCTN1, PHLDA3, GOT2, ZNF706, AREL1, MTARC1, ALS2, CDK5RAP1, MRPL17, PRRC2B, SEM1, RTN2, OSER1, BIRC5, ELAPOR2, SMIM15, TPRG1L, BCL10, RTTN, DBN1, EIF6, PLEKHG7, MISFA, NRG1, RASA4B, NELL2, LANCL3, GEN1, PALS2, MED17, IL12RB2, VCAM1, NAA35, PUS7L, TLE4, PTGFRN, ZNF440, PARN
Column: DataSheet1.docx-5-mRNA

Genes (509): VIL1, RSPO3, NSUN7, TNF, GSTM4, EFCAB11, TM2D2, LINS1, PPCDC, CDK5RAP1, ASB8, IL27RA, CXCL16, STYK1, SLC1A3, CASTOR1, MMAA, TRMT10A, ADGRL2, PTGR2, DIDO1, HMOX2, POLR3E, TCAIM, TFAM, ATF7, PKP2, TIMM10B, ALS2, PNO1, LRCH2, CERS6, CASP10, DCTN4, LY86, TMX1, GPN3, EFNA4, EZH1, LIN7A, C15orf40, RNF7, MET, KBTBD8, ZNF737, OMD, VNN1, PHAF1, PDCD7, LYVE1, ATP2B4, N4BP2L1, ARHGEF15, GEN1, ACP5, CRIP2, BLMH, ZBTB46, ZNF76, CRISP3, CDC6, GNG12, TRMT5, FSD1L, PVRIG, ZNF43, PLA2G4C, SRPK1, C1orf122, ZNF620, MITF, BEX4, VCAM1, NELL2, ADK, SOX4, LANCL3, TMEM33, SIGLEC10, RRAS, FOXO3B, ZMPSTE24, DELE1, ZFHX2, SMIM15, IL1RN, NECAP2, RGS16, NCBP3, UBE2Z, ZFP3, UNC45A, ZNF264, UCK1, CDH5, GABPB2, CHST11, ACVR2A, GOLPH3L, LIAT1, RAPH1, COX15, ZNF714, PPME1, RBM7, PIGV, CNEP1R1, ZC3H12C, DEPDC5, BMAL2, HUS1, ZXDA, PNMA2, ZNF548, EEF2KMT, ZNF623, TK2, TOX2, MEA1, AGA, ZNF347, TTC39B, EGR3, AP4E1, OSER1, NRG1, TRMT1L, THUMPD1, DEFB112, INPP5K, THAP9, RRAGC, FBXO28, CYBRD1, KIF9, SIKE1, TMEM192, TREML1, UCK2, UGDH, ACOX1, SLC25A20, PSMD9, KLHL4, CASP6, ZBTB7A, MLX, MCM4, MESD, RNLS, CD200R1, TOR1A, TARS2, UBXN2B, ZNF233, CHD8, SLC2A5, AFF3, MTX3, PPP2R5D, PCYT1B, HYDIN, ZNF212, SIGMAR1, ZNF142, ASCC1, RUBCN, ADGRE2, RTL5, MTARC1, AAR2, CPT2, NOMO2, TBCE, PLCG1, ZNF717, WTAP, MOB3C, MRPL17, NAP1L5, CFAP418, NIT2, LIPG, HMG20A, CASP2, AAGAB, SEC13, MED11, AMMECR1L, HECTD2, DBN1, ZNF706, ARHGAP39, MIER3, UBE4A, XPR1, MRPS17, GADD45B, CCDC71L, TSEN15, RNF145, CENPS, PLPP5, LRRC41, IQSEC2, DPYS, PUS7L, HDAC5, MALSU1, CD69, GNPDA1, LSAMP, SH3GLB2, USP46, SUFU, TMEM106C, ZBTB34, NGLY1, CD1D, MED17, FBXO31, DDI2, PPFIA4, TADA2A, C16orf54, REXO4, DHRS7, ZNF180, LSS, RAB30, IFT38, ZNF304, LCMT2, ZNF440, PLEKHM3, CEP162, HDAC8, MFSD8, ADAM17, ABCG2, TMCO1, TIGAR, MAK16, HEY1, DIS3L, SIRT2, OSTM1, BCL10, PLEKHA2, THAP1, CFAP251, MSR1, DIPK2A, MPLKIP, CLDN22, RNF144A, FEZ2, SESTD1, LOXL3, UNC119, TMEM87A, ELAPOR2, NF2, HACD3, MRPL42, ADPRH, TP53INP2, RNF32, EFHC2, TUBGCP3, CCR5, MON2, RBSN, PURB, GALM, GOLGA8B, KCTD1, EPG5, HEATR5A, CMBL, DDAH1, BATF, ZNF571, SPCS1, URM1, RNF144B, RRAGD, CDK2, BTRC, SIPA1L2, AGBL3, IL12RB2, POLQ, FCRLA, LAT, GPRASP1, PLIN2, TPRG1L, ZSCAN20, CCR1, CARF, ST6GALNAC3, ZNF483, DUSP7, ZBED1, DSN1, ARFGAP1, GORASP1, MOV10, IQCK, GDE1, ANKS1A, ZNF561, FEZ1, PHTF1, EEF1AKMT2, PDIA3, E2F6, KLHL7, ZFHX3, HDIP1, TERF1, GALNT2, RNF44, ELMO2, TRAF5, DOK3, PRDM11, ARHGAP4, MAPRE1, MOSMO, USP49, SLC39A1, ZBTB21, PAIP2B, SLC9A9, CMTM7, CLEC12A, PTPRN, RPRD2, CIPC, PDE3A, WDR77, SHC1, DPY19L2, CBFA2T3, IL17REL, NCAPH, PEX16, ATP6V1F, ITGB1BP1, TTPAL, MID2, IMP4, CARHSP1, ZMAT4, MRPL57, MAPKAPK2, SMIM20, NRF1, GK, PECR, PRNP, DIXDC1, HSPE1-MOB4, ACSBG1, RIMKLA, C11orf71, RTN2, ATP6V0E2, CDC14A, NIP7, FOLH1, EDRF1, NR2C2AP, H2BC21, LRP10, CPED1, GDAP1, UNC45B, KLHL18, GOT2, ABL1, GTF3C4, E2F4, STK25, SUPT7L, C19orf12, GZMK, TYSND1, NOMO1, ODF2, SAP30L, BAALC, AREL1, PLEKHG7, PM20D2, RMDN3, FCRL5, XRCC4, MTMR9, PHF20, EAF1, AIM2, RANBP10, GDPD4, GALNT15, ZBTB43, EPM2AIP1, BCLAF3, SMIM12, CPM, MRTFB, MTF1, FOXK1, CBFA2T2, KLHDC10, GORASP2, LEF1, CD55, TRPC4AP, NRIP3, CD22, RNASEL, ACBD6, RNF212, UPF1, IGF2R, PUS10, IRAK4, XCR1, ZNF16, PRRC2B, MPDU1, HSBP1, MARCHF3, EIF6, UMPS, LPAR4, RHBDD2, TMEM97, RNASE2, PHEX, DLST, LMBRD2, NAA20, TSPAN31, ENO2, ZNF610, CAMSAP1, PARM1, CMTR1, PABIR1, DSTYK, GLI3, VMA22, ST7L, CBR4, ZNHIT1, TP53I11, NUP210, GSTCD, ADAMTS6, LRRIQ3, SLC25A45, ZKSCAN7, INTS6, TNS2, ABRAXAS2, TCF3, TRIM13, JAM2, CRACDL, C1orf174, JHY, TSPYL4, TRIB3, NDUFAF7, MED19, CNIH4, POP5, DVL3, FAM161B, GLE1, RNF157, ADH6, B4GALT2, TRIB1, STX6, IL5RA, ZDHHC16, TGFBR3, KCNK6, UBE2J2, DDA1, MBD5, ZNF763, XIAP, NKIRAS2, RAMAC, RYK, RBBP6, IDH1, NFIC, PALS2, ABO, TIMP3, ALDH3A2, TSTD2
Column: DataSheet1.docx-5-mRNA_1

Genes (56): CD200R1, BHLHE41, CD69, HDIP1, CASTOR1, ATF7, ADGRL2, ACP5, ABRAXAS2, ACVR2A, ASB13, ASH2L, CFAP57, VMA22, CASP10, ASCC1, ADK, CDH5, ABCG2, C15orf40, CD22, AGO3, BCL10, BIRC5, ARFGAP1, BCLAF3, ABCG1, CBFA2T3, ASB8, ABO, ADH5, CBLB, ALS2, ARHGAP39, ALDH3A2, ADAM17, ACBD6, BTRC, ACOX1, CASK, C19orf12, CD300A, CEP162, BCL7A, AP4E1, ADPRH, ADH6, CD1D, APPL2, CERS6, CDC6, CASP2, BLMH, BATF, B4GALT2, CCR5
Column: DataSheet1.docx-6-node1

Genes (140): E2F4, ITGB1BP1, GDAP1, GLI3, LYVE1, CDC6, DBN1, H2BC21, SUFU, SIGMAR1, OMD, MITF, FOXK1, TGFBR3, SPOP, ZBTB46, PDIA3, UBE2J2, FCRL5, SMAP1, PDE3A, ZNHIT1, BIRC5, DDAH1, CD300A, UBE4A, SOX4, TREML1, SLC25A20, GSTM4, TOX2, XIAP, PPARGC1A, ACOX1, CD1D, MIER3, ZNF264, SEM1, PPARD, CFAP251, LIN7A, LRRIQ3, EIF3I, DEPDC5, PPP2R5D, TCF3, UPF1, TYSND1, TNFSF8, PECR, XCR1, UMPS, NECAP2, LMBRD2, BAALC, NCAPH, PTPRB, POLR3H, CASP2, MED19, CDH5, SIGLEC15, TK2, HYDIN, TUBGCP3, CD69, SH2D1A, RNF7, DCTN1, CLEC12A, DDIT4, TERF1, CMTR1, ASH2L, CHD8, LRRC8D, FCRLA, PLPP5, TIMP3, GCLC, SELPLG, TM2D2, POP5, SDC1, JAM2, NTPCR, MFF, CD22, PHF20, SHC1, OSTM1, EZH1, LIPG, BTRC, HEATR5A, RIOK1, KIF9, MET, MED11, MSR1, RPRD2, TMEM87A, KIF14, ALDH3A2, GEN1, NRG1, KLHDC10, CASP10, E2F6, UCK2, CPT2, PHEX, PEX16, C19orf12, DLST, GZMK, POLR2F, HFE, TLE4, ZNF623, DHRS4, SH2B3, MED17, LAMC1, TNF, KAT7, DEDD, DSN1, IDH1, SIGLEC10, LRCH2, ADH5, RTTN, P2RY13, MCM4, XRCC4, OARD1, PPFIA4, MRPL17, RTN2
Column: DataSheet1.docx-6-node2

Genes (85): GTPBP8, EZH1, CLEC12A, KBTBD8, CYBRD1, ITGB1BP1, DPY19L3, DBN1, GEN1, LIN7A, EEF1AKMT2, DDIT4, CIPC, CHD8, CMBL, E2F6, GOLPH3L, FEZ1, H2BC21, CPT2, EIF6, CMTR1, IDH1, DEDD, DUSP7, KNDC1, GDPD4, INPP5K, GSTM4, IL27RA, LCMT2, GDAP1, EFNA4, KLHL7, LIPG, EGR3, ELMO2, ELMO1, HYDIN, DELE1, KIF9, GPC6, KIF14, GORASP1, EIF3I, ERAL1, GADD45B, KHNYN, GFPT1, COP1, GNPDA1, DPYS, HFE, GCLC, ING2, FZD5, HDAC5, HMG20A, CRYZ, EEF2KMT, LAMC1, GPN3, GZMK, DCTN1, IMP4, FBH1, DAAM2, HMGXB4, GLI3, DSTYK, EPG5, DHRS4, KAT7, DLST, E2F4, CINP, IFT38, DVL3, GORASP2, FCRL5, CMC2, FOXK1, KAT6B, GTF3C4, HUS1
Column: DataSheet1.docx-6-node1_1

Genes (135): GNPDA1, PHAX, TIGAR, NRG1, TADA2A, PEX16, KNDC1, NMNAT1, HFE, ITGB1BP1, EZH1, PLEKHM3, GCLC, GSTM4, HMG20A, LRP10, RNF145, TERF1, FZD5, USP46, IMP4, GTPBP8, SCIN, ZFHX2, KAT7, RAB3D, THAP1, TOR1A, IDH1, TK2, USP49, STK25, ING2, KCNQ4, LAMC1, FCRLA, TFR2, SUFU, ZBTB7A, SIRT2, RTTN, POLR3H, IFT38, UMPS, RAB30, SH2D1A, UPF1, JAM2, NECAP2, EIF6, MRPL17, NDUFAF7, RSPO3, TFAM, NFATC2IP, SLC25A20, UTP15, SDC1, TRIB3, RYK, PPCDC, POLR2F, ODF2, SHC1, KLHL18, TRPC4AP, PNO1, PHF20, MET, TTC39B, TYSND1, PPARD, MON2, LYVE1, PARN, TNF, TP53I11, ZSCAN20, SPOP, RPRD2, MYADM, SIGLEC10, MAK16, SLC39A1, SEM1, MCM4, KLHL7, STYK1, NCAPH, NR2C2AP, RNASEL, E2F6, POLQ, MTX3, HUS1, MBD5, GEN1, PPFIA4, ZFHX3, EEF2KMT, SH2B3, KAT6B, STX6, PPARGC1A, PPP2R5D, HDAC5, UGDH, TIMP3, ELMO2, INPP5K, RWDD2B, PUS7L, DVL3, MFF, XCR1, SAP30L, HMOX2, KIF9, KIF14, UNC119, GORASP1, ZNF76, POLR3G, FEZ1, PRNP, MALSU1, PSMC3IP, XRCC4, PLCH1, TRMT5, SIGMAR1, GORASP2, NOLC1, PRICKLE2, NSUN7
Column: DataSheet1.docx-6-node2_1

Genes (115): POLR2F, SESTD1, TK2, TNFSF8, SIRT2, USP46, SDC1, PLPP5, MAP1A, LSAMP, NSUN7, NECAP2, MET, MAK16, NCBP3, PHF20, POLR3G, SEM1, SELPLG, MALSU1, NOLC1, TIMP3, MED17, LRP10, PUS10, MICU2, TADA2A, PTPRN, POLQ, LRRC41, LYVE1, NMNAT1, PNO1, RIOK1, PAIP2B, PRNP, SIGMAR1, POLR3H, MED11, PARN, NAP1L5, RPRD2, RTN2, PDIA3, NF2, TRMT10A, RAB3D, MARCHF3, SIGLEC10, RNASEL, MLX, NAA20, SIKE1, PGAM5, MFF, PLEKHG7, NAA35, P2RY13, PVRIG, MITF, UCK1, SH2D1A, MSR1, PPFIA4, PPARD, UCK2, TNF, MEA1, RNF157, PRDM10, MTX3, PECR, NCAPH, POLD3, LIPG, MIEN1, TLE4, MOSMO, MRPL42, SH2B3, LSS, UBE4A, PNKD, NFATC2IP, PRICKLE2, MTCH2, TSPAN31, PPARGC1A, STK25, TMEM192, TFAM, SMIM12, MCM4, PBX1, XCR1, RHBDD2, MRPL17, NFIC, SLC1A3, MED19, NRG1, LSM4, TRAF5, THAP1, LRRC8D, MOB3C, RBSN, LRRIQ3, RMDN3, TGFBR3, RBBP6, SPOP, SHC1, NRF1, RSPO3
Column: DataSheet1.docx-6-node1_2

Genes (114): THAP9, NMNAT1, SUFU, ZBTB46, TBCE, SLC25A28, SEM1, TOR1A, NFIC, UPF1, POLR2F, TRMT5, PHAX, TRPC4AP, RIMS2, TARS2, ZNHIT1, SRPK1, SPOP, SLC9A9, RNF7, SIGMAR1, TK2, NOLC1, TSPAN4, ZBTB34, TMEM97, MED17, PGAM5, PNKD, MED19, UTP15, TCAIM, TCF3, RMDN3, TGFBR3, POLR3G, POLD3, POLR3H, PNO1, SLC25A20, TRMT10A, UCK1, OMD, SIGLEC15, TYSND1, SH2D1A, UMPS, RYK, PUS7L, PAIP2B, XRCC4, NAA35, RNASEL, PRNP, UCK2, R3HCC1L, UNC45B, WTAP, PLPP5, TRAF5, MITF, TMEM33, PEX16, SLC1A3, UGDH, SIRT2, ZFHX3, MRPL42, STX6, PTPRB, SLC3A1, TNF, TRIB3, ZNF212, TERF1, NCAPH, MRPL57, PPP2R5D, USP49, XIAP, SMAP1, SH2B3, PPCDC, RRAS, SELPLG, RPRD2, THAP1, SOX4, SDC1, SPCS1, NSUN7, SLC39A1, SHC1, TSPYL4, RUBCN, TUBGCP3, TNFSF8, STK25, PPARD, UBE2J2, MRPL17, WDR77, NRG1, NAA20, TM2D2, PPARGC1A, UNC45A, NF2, TFAM, TSTD2, RIOK1, RNF157, ZNF483
Column: DataSheet1.docx-6-node2_2

Paper: PMC12440747
